Paper: PMC11799422
Source: Rummagene, which extracts columns of genes from supplementary tables. Genes are given as human symbols even where the study used another organism, and not in the table's order.

Column: 41597_2025_4561_MOESM2_ESM.xlsx-Table_S6-Table_S6_Specific_genes_for_different_cell_types
Genes (135): ACAP1 SARAF STK17A PTPRC RPL5 ICOS LAT RPS21 NSD3 LCK TPT1 SYNE2 IL32 CD3D ARID5A RPL9 SRSF7 CD3G YPEL5 CD7 TNFAIP3 RACK1 CD6 ETS1 EVL ARID4B JUND GIMAP7 ANKRD12 EML4 RPS12 STK17B CCNL1 TCF7 CD2 BCL11B SOCS1 SOCS3 BATF PABPC1 NSMCE3 STK4 DNAJB1 RPL36A DDX24 CREM RPL17 SF1 RAPGEF6 BTG1 BTG2 MYL9 IRF1 FYN FUS RHOH ZNF331 EEF1G CD48 IL7R RPL14 SEPTIN6 IDS TSPYL2 ARHGDIB PDCD4 LIME1 RPS3A PTGER4 CD69 TAGLN CD3E NOP53 AAK1 FAM107B RPS3 LBH HSP90AA1 CDKN1B EEF1A1 RPL18 MCUB CDC42SE2 TSC22D3 MAF GPRIN3 CYCS RPL30 NCOR2 LTB JUN ARL4C BIRC3 BAZ1A RPL19 CXCR4 CLEC2D RGCC HSPA1A RPS27 SELL EEF1B2 RORA CNOT6L RPSA RCAN3 PBXIP1 RPS13 CALM1 P2RY10 FYB1 LDHB RNF125 TPM2 STAT3 HSPA8 CRYBG1 DDIT4 RGS10 HSPH1 IKZF1 NPM1 RPS29 ZFP36L2 CCR7 FOXP1 SPOCK2 CYTIP JUNB ITK BICDL1 PIK3IP1 SLC2A3 LEPROTL1 RPS4X

Column: 41597_2025_4561_MOESM2_ESM.xlsx-Table_S6-Unnamed_1
Genes (611): SGO2 COX5A CYSTM1 TMEM176B ATP5MF TM4SF1 CISD1 LEPROT MT1F EFNA5 TCEAL4 CALB2 AURKAIP1 PRDX5 ADAM9 RARRES2 PCBD1 PDPN COX6B1 ACADVL KRT8 ERH SH3GLB1 CNN3 ATP5MG TIMM13 CTTN S100A6 DUSP6 GCSH AMOTL2 C3 CD63 NOP53 ANXA4 NHP2 GSTM3 SNRPE ATF3 DST S100A16 NAXE CAVIN3 SAT1 TPBG TMSB4X TMEM258 HTRA1 ARPC1A CAV2 CLDN1 MYL6 ERRFI1 UGDH SNRPG NAA38 LIMA1 ATP5PF ADGRD1 BNC2 RPRD1B GSTP1 NDUFA6 CYBRD1 ECH1 MUC1 RPL34 ATP5MC1 PSMB5 ATP1B1 FABP5 CFI CSTB TCEAL9 NBDY ELOC TIMM8B GOLM1 PGRMC1 OGN SPRR2F TPM1 GJA1 DAB2 PTMS RAB13 NENF CRLS1 KRT18 MINDY2 NDUFB10 KDR TMEM141 RPS17 ATP5MK FKBP2 HIGD1A YWHAE ASPHD1 COBLL1 HSPB1 TFF3 PDLIM1 ADH1B PTPRF CDH1 SLC16A1 SELENOW RACK1 RPL31 MRPL51 METTL26 CLIC4 PNKD TRMT112 RPL13A PODXL MKKS STEAP1 SPINT2 WNT2B PROCR SORBS2 VSIR CRIP1 LAPTM4A DAD1 RBIS SGK1 CCL2 CARHSP1 RPS27L TRIR CRIM1 SPTSSA CXCL1 CFB ALDH1A2 MGAT4C ETFB PCSK1N UQCRQ EGR1 WDR83OS FLRT2 UGP2 DPP4 AGRN MEDAG NDUFB2 CANX PDIA6 CA11 NQO1 TRAPPC2L SCP2 TEAD1 TAX1BP3 TSPO TRIP6 DMAC1 RHOC REXO2 CYB5A COX8A KRT7 UQCRC1 TFG ITGB8 NDUFS6 PHLDA2 MST1 AK1 DSP EMP1 RTRAF TNFRSF21 DSTN ATP5F1B BANF1 OBSL1 SELENOT MTLN STMP1 MSRB2 BNC1 MESD P4HB SSR4 HP S100A11 SEMA3B UQCRH CLU BCO2 MICOS13 TJP2 S100A10 NDUFA11 CETN2 DNPH1 ARL2 PLXNB2 NEO1 PDLIM3 HMGN3 TFPI2 ANXA2 SLC40A1 CAPNS1 PHPT1 DYNLL1 CFH CAV1 PLLP SMIM26 SRP14 EIF6 SLC39A8 ANXA8L1 NEDD8 RNF181 RPL35 RTN4 ATP5MJ MCUB NECTIN2 RAC1 COXFA4 BCHE MT1X MORF4L2 IFI27 SERF2 KRT19 BCAT1 EIF5B C2 DSG2 CDC42EP1 AP2S1 HCFC1R1 EPHX1 FGF1 PARVA BLVRB NDUFAF8 IL6ST LAMA4 AQP1 RAB2A FIS1 CAVIN2 HSBP1 GNG5 LXN VTN RND3 COX5B IFITM3 ADIRF SGMS2 PLA2G2A ATOX1 GPRC5A SNX3 RASSF7 IFI27L2 PTGIS SMIM30 LGALS3BP TPPP3 UPK1B PLEC ATL3 TXN NDUFS5 TUBA1C TP53I3 PAWR TMEM160 AADAC OCIAD2 NR2F1 PDZK1IP1 MRPL27 UBL5 COX4I1 HSD17B6 DSC2 RPS26 TUBB SEC62 RARRES1 PPIB PRDX1 SPATS2L POLR2I PLAAT4 OSR1 TIMP2 CAPN2 GFPT2 SOX4 WFDC2 ANXA8 MUC16 PRSS23 EDF1 MGST1 NDUFA1 COX6A1 ITLN1 CIAO2B GRN SRI MGST2 FAM3C TMEM256 SERPING1 CARNS1 MDK POMP UPK3B MT1M VCAM1 UQCR11 C19orf33 NNMT TMEM176A NDUFB6 ATP5F1D ARL4D RDH10 SEC61G PPA1 ZNF593 CALD1 MGST3 MICOS10 MRPS21 RPL37A SELENBP1 NCKAP1 DSC3 MRPL23 SLPI PPDPF LMO4 APLP2 VAMP8 KLF5 NDUFC2 TGM1 ALDH2 GAS1 DYNLT1 BSG ELOB TSC22D1 AOX1 RPLP0 IGFBP2 IFI6 PTGER3 CD9 ALOX15 ALDOA ANXA1 ATP5ME TRAM1 ZNHIT1 RPL36 COX7C MRPL57 EPCAM CDON INMT ID1 CHMP2A IL18 RNASE1 ISOC2 ATP5IF1 BICDL1 KLK11 GATA6 TOR1AIP2 GTF2H5 GNG11 MEIS2 MRPL52 HDLBP TSPAN8 ADAM15 DCBLD2 AP1M2 HEG1 ID4 NDUFB1 LGALS2 NDUFC1 SKP1 PRDX3 IGFBP6 HINT1 ADI1 HINT2 TMEM205 MDH1 PDCD5 BCAM CUTA ATP5F1C CALM2 BACE2 CAPG TJP1 MRPL33 MMP24OS TMEM147 SNCG IMPDH2 C1S AAMDC MYRF NFIB NICOL1 NPDC1 PDIA3 FRAS1 ATRAID CYC1 RPS4Y1 CPE NDUFS8 LGALS3 CLDN15 PLOD2 NUCB2 PSMB1 PPIC CRYAB TMED10 NDUFA3 SEMA5A RPL7 SELENOS TSPAN3 ACAA2 CLTA TMEM14A MEST SERTM1 SLC25A6 ANAPC11 AHNAK2 CXCL6 MYDGF NHERF1 GPX1 SERPINB6 COL18A1 ATP5MC2 ST3GAL5 PON2 DPYSL2 ENO1 TMSB10 MT1E MRPL24 UROD TNFRSF1A DMKN AFDN NDFIP2 ATP5PD EFEMP1 MVP SPCS2 NFIA QSOX1 CHP1 TMEM14C HAS1 LAMTOR2 LSM5 SDC4 COX7B TMED2 GADD45GIP1 KLF4 CAVIN1 LGALS1 PRDX2 KLK7 ASS1 MSLN ATP5F1E DYNC1I2 LAMTOR5 PRDX6 GNG12 CHPF CTNNAL1 LY6E PLA2G12A UQCR10 CD200 ADGRG6 MYO1C NDUFB3 SNRPD2 MIF PBX1 FAM162A REC8 ITGB4 MT2A TMEM219 ATP5PB SELENOH IL1R1 AP2M1 CCDC80 RNH1 NME1 CNIH1 ATP5F1A LMAN1 OST4 BEX3 RAB11A WT1 TSPAN4 MAL2 TMEM59 TIMP1 TXNDC17 ATP1A1 TCEAL8 ALDH1A3 KIF22 ANXA3 TGM2 SLIRP TCEAL3 PKM TRAPPC1 COX6C PTTG1IP ATP5PO SELENOP ARHGAP29 EPHB6 SMPD3 CRIP2 SEZ6L2 CD151 COPS9 TNFRSF12A CST3 RHOB PSMA4 CLIC3 ROMO1 S100A13 C1R PRG4 RAMP1 PDIA4 RBX1 SEC61B LMAN2 MYL12B TMEM98 KLK10 OSTC ATP5MC3 COL8A1 NDUFB4 EZR CRB2 LSR SELENOK NDUFB9 COX7A2 DAPK1 PERP PLAAT3 PHGDH ERGIC3 SEMA3C TMT1A POLR2L CA12 CXADR CKB VGLL3 PDLIM5 NDUFB7 SULF1 NDUFA2 FKBP1A FAM114A1 CTNNA1 CLTB GAPDH TPI1 CD59 TPD52L1

Column: 41597_2025_4561_MOESM2_ESM.xlsx-Table_S6-Unnamed_2
Genes (405): TGFB1 KLRB1 KPNA2 LIMD2 CD99 EMB MAZ CD53 SH3BGRL3 HNRNPUL1 LYAR ATP5MC3 TIGIT COTL1 ABHD17A ID2 ATP5MG ICAM3 CD44 BHLHE40 CD81 BIN2 OSTF1 H3-3B RUNX3 CASP8 EVI2B ALOX5AP GPR65 STAT4 IL2RG ISG15 ATP5F1B HLA-B SYAP1 CCL3L1 DNAJA1 CLEC2B NKG7 ARHGAP9 CORO1A TNF MAP1LC3B CCL3 ELOB IKZF3 ATP5PF SEM1 PMAIP1 HCLS1 SEPTIN1 EIF1 CCL5 ARPC2 RBM4 DIAPH1 SRRM1 JAK1 MRPS6 H2AX FBXO34 BRD2 CMC2 INTS6 CYRIB LAG3 DNAJB11 C9orf78 COMMD7 CMC1 IER5 NFKBID PIP4K2A NUCLEOLIN GLIPR2 PPP2R5C AMD1 IFRD1 ATP5ME PDCL3 EVI2A CD96 CIB1 RNF19A MT-ND5 ATP5F1E GBP5 RBM39 STK10 PTPN7 ANKRD13D AREG N4BP1 RESF1 PRDM1 CNOT2 SELENOW ANXA6 DDX3X ITM2C IDH2 SLFN5 ENC1 HMGB2 ATP5MF PSMA6 GMFG SH3KBP1 TMF1 BTN3A2 TRAT1 DNAJB6 NIBAN1 PDE4D POLR2A HLA-F HLA-C CBLB PAIP2 RNF168 PRKX FASLG APBB1IP MAP2K2 PTPN4 PRF1 TIPARP TAF10 TNFRSF1B LDLRAD4 OAZ1 SIPA1 PREX1 PRRC2C WIPF1 IER2 GGA2 ABRACL GRK2 G3BP2 IDI1 AOAH PPP1R16B CCL4L2 ATP5F1D TUBA4A LDHA NKTR FGFBP2 ORAI1 MBP RNPEPL1 RNF115 GNG2 HLA-E GZMK FAM177A1 UBB APMAP MAGOH MYL12A ITGAL PITPNC1 ITM2A UBC MIER1 BUB3 DOK2 PYHIN1 C12orf75 RGS1 PLAAT4 CD8A CLDND1 PSMB9 TRIR ARF6 KLRG1 ARAP2 GZMH RNASEK ELF1 SELPLG LSP1 DDX5 METRNL CD27 H2AZ1 REX1BD NR4A3 MYLIP BIN1 EIF3G DUSP4 DOCK8 NCOR1 MYO1F REL SNRPB DGKZ JPT1 SP140 RAB8B H1-10 ATP5MK ATXN1 MAPRE2 EPC1 CCNH NAA50 RBM8A GLCCI1 CITED2 IER5L SAMD3 CCL4 GIMAP4 TNFSF9 GNAS SP100 RNF166 CRTAM MXD4 DRAP1 F2R ATP6V0C UBE2S TERF2IP DUSP2 CCSER2 CSNK1G2 GZMB AUTS2 TPM3 PLEKHO1 CD8B GNPTAB BACC1 AKAP13 TLN1 RASGRP1 COPS9 RAB27A NR4A2 TAGAP FNBP1 LCP1 NASP RASSF5 SF3B1 PLAAT3 TENT5C MACF1 RBL2 GZMA PRPF38B PPP1R12A GADD45B OPTN PLEKHA2 HLA-A APOBEC3C CCDC186 HERPUD2 CR2 GABARAPL1 RHOF CCDC88C SMAD7 NEU1 IL2RB TRAPPC10 HEXIM1 CST7 RBM25 KLRD1 BRD1 TOMM6 IL10RA SYTL3 OGA CCND3 SYNE1 APOBEC3G RAP1B ITGB3 PSMB10 ZAP70 TLE5 XCL2 ISG20 RALGAPA1 CTSW TENT4B TBC1D10C SIK3 PTPN22 SRGN KLF13 PAXX ARHGEF1 MT-ATP6 RAC2 PDE7A SCAF11 PSTPIP1 SRSF2 SLC38A1 SUN2 TUBB4B EIF4A1 PFN1 OTULIN KANSL1 MSN H2AZ2 SLA GPS2 AKNA MCRIP1 ENSA DDX6 PPP1R10 EFHD2 SMARCA5 GZMM GCC2 SERTAD1 KLRK1 PPP1R2 VPS37B RABGAP1L CIAO2B CYBA OFD1 SELENOK UBE2V1 GTF2B DHX36 RSRP1 CD247 RAB5IF ZEB2 TC2N MYO1G SKAP1 PIK3R1 ANP32E ARPC5L SLC38A2 ITGB2 IQGAP2 RAB9A CD52 GNLY PSME2 B2M SLA2 SH2D2A SPN LYST CEMIP2 SEPTIN9 RSRC2 ZBTB1 APOL6 MAFF TFRC ADGRE5 WNK1 PRKCH MATK ATF7IP PARP8 TAP1 FMNL1 DNAJC1 SUB1 CHST11 SLC7A5 CHST12 IFNG RBM38 UTRN MCL1 SAMSN1 CFL1 HOPX RNF213 SH2D1A PSME1 SEPTIN7 BOD1L1 CCND2 ITGA4 KMT2E HCST YWHAZ GPSM3 ATP5MC2 LITAF UBALD2 RASAL3 JMJD6 ATP5IF1

Column: 41597_2025_4561_MOESM2_ESM.xlsx-Table_S6-Unnamed_3
Genes (153): MMP2 ADAMTS1 ASPN SPARC PDGFRA GEM RHOBTB3 LAMC1 CCN2 PI16 PDGFRL EMILIN1 CCN1 POLR3G SDC2 COL1A2 TIMP3 IGFBP7 HSPB6 SERPINE1 FAP MGP COL1A1 SGCE PLTP FXYD1 COL6A1 AXL LUM MMP14 ABI3BP THBS1 CXCL14 IGFBP4 ECM1 CLEC11A PAM CTSL GPX3 SFRP4 CFD CHRDL1 IGFBP5 SFRP2 PLAC9 MXRA8 LTBP3 MFGE8 CALU CLDN11 MATN2 MMP23B ABCA8 C7 DPYSL3 CPXM1 RRBP1 PLPP3 TSHZ2 COL5A1 FSTL1 CXCL12 IGF1 FBLN1 PLAT EFEMP2 TNXB THY1 RCN3 RBP1 FGF7 PTGDS CCN5 MXRA5 DCN SERPINH1 SPON1 ALDH1A1 PSAP LRP1 FBLN5 FGFR1 CTSK COL12A1 CYP1B1 CERCAM BICC1 SELENOM SERPINF1 SOD3 CD248 BOC ELN COL16A1 LTBP4 FN1 HSPG2 COL14A1 COL3A1 PCOLCE PRRX1 PODN COL6A2 MFAP4 CILP MAP1B MRC2 PLPP1 CTHRC1 CADM3 GPNMB APOD THBS2 TAGLN COL6A3 COL5A2 PMP22 GSN SRPX SERPINE2 SPON2 HES1 SFRP1 TFPI PDGFRB IGF2 LHFPL6 DHRS3 FBLN2 SCRG1 ISLR SCARA5 NUPR1 PTPRS MFAP5 PTN TUBB1 HTRA3 OAF AKAP12 SPARCL1 AEBP1 VCAN CRISPLD2 FBN1 DPT NBL1 OLFML3 ABCA6 TNFAIP6 PRELP BGN CRABP2

Column: 41597_2025_4561_MOESM2_ESM.xlsx-Table_S6-Unnamed_4
Genes (195): AQP9 PPIF SERINC1 ACTB LYN PTPRE MTPN IRS2 S100A12 BCL2A1 MX2 LST1 PJA2 PTEN ATP2B1 GABARAP FCGR3B CDA NABP1 GNB2 SLA ARL5B SMAP2 CARD16 PFKFB3 DUSP11 ACTR3 RILPL2 EGR3 USP15 TOP1 PADI4 PELI1 PET100 RIPOR2 ARHGDIA ANP32A CTSS LAPTM5 ATP6V0B SFT2D1 BASP1 CD55 HEBP2 LILRB3 TYROBP ARPC5 FTL CYLD SDCBP IL1B NCF2 LYZ ETS2 PYGL SERPINB1 COPA MME TXN CLEC4E VNN2 CXCL8 SPI1 NCF4 S100A8 FRMD4B NCF1 CPD PHF20L1 DAZAP2 WAC GTF2I NFKBIZ PLAUR ETF1 LRRK2 H3-3A CDC42SE1 CHURC1 PRKAR1A BLOC1S1 MMP9 IFITM1 SLC16A3 IL1RN CSF3R FKBP8 VSIR MOB1A TMX4 HIF1A SH3BP5 IRF2BP2 SMCHD1 TMEM154 RNF149 MBOAT7 NOP10 MIDN NDUFB11 S100A9 RGS21 PPP1R15A NAMPT FTH1 IL1R2 RAB21 RAP1A MLF2 TAGLN2 YPEL3 JAML SLC25A37 PNRC1 CMTM6 RBP7 FCGR2A RTN3 OSM ACSL1 BRI3 LAMTOR4 PLEK ARLN IFITM2 TYMP ELL2 PNPLA8 SOD2 NFKB1 LMTK3 S100P PROK2 MXD1 DDX17 AIF1 PDE4B PHACTR1 SLC11A1 VAPA PGK1 MNDA IRAK3 RFLNB ICAM1 TNFSF13B NFKBIA TREM1 ASAH1 PTGS2 ADGRG3 CELF2 RAB7A IVNS1ABP G0S2 FPR1 TSPO CAP1 HCAR3 CMTM2 PYCARD TALDO1 CAPZB GCA FCN1 CYP4F3 CKLF TAX1BP1 C5AR1 KRAS OSBPL8 ABTB1 GK SERPINA1 ACTR2 IQGAP1 TKT IER3 TPM4 BRD4 USP10 VASP FCER1G CIRSR ANXA11 GNB1 CHD1 ATP6V0E1 MAP2K3 ARPC3 TMBIM4 LCP2 SPAG9 BIRC2 TRIB1

Column: 41597_2025_4561_MOESM2_ESM.xlsx-Table_S6-Unnamed_5
Genes (115): DRAM2 TXNIP SNX9 RNMT ODC1 RPL22 HERPUD1 POLD4 HLA-DMA HNRNPH1 ITPR1 TMEM243 RCSD1 CHPT1 EIF1B USP8 ATP5PO HLA-DQA2 BPTF WDR74 TAF1D SNX2 LSM7 TRA2A CCDC50 CHD2 CD24 PRKCB ANKRD44 HLA-DQB1 ITSN2 ANKRD11 HNRNPA2B1 RAB11FIP1 MDM4 AFF3 SEL1L3 FCMR TNFRSF13C INPP5D TUT4 ADAM28 SP110 MEF2C BANK1 CD79B MYCBP2 RASGEF1B RPS11 STX7 SWAP70 CD74 KLF2 RASGRP2 KDM6B CYBB SKIL VPREB3 HLA-DRA TMEM107 RPS5 HLA-DRB1 SESN3 PNN SYNGR2 PLCG2 HLA-DQA1 LY86 UCP2 HMGN1 JCHAIN HLA-DPB1 PLAC8 SELENOH HLA-DMB GPR183 ARHGAP24 SMIM14 IFT57 POU2F2 NACA NAA80 HLA-DRB5 ARL4A ARID1B GRB2 RPS7 PNISR RPL18A TRIM38 PARP14 ALG13 CD79A TCEA1 GNG7 PPM1K CD83 CD37 RALGPS2 ORAI2 TAMALIN DDX3Y NCOA3 TMEM123 MIS18BP1 RPS23 SFPQ PRDM2 BRAF IRF8 BCL11A LY9 MS4A1 SMG1 HLA-DPA1

Column: 41597_2025_4561_MOESM2_ESM.xlsx-Table_S6-Unnamed_6
Genes (282): CHMP1B FCGR3A ZNF267 RAPGEF1 NINJ1 MS4A7 PILRA CD86 GNAI2 C1QB MACROH2A1 CTSH HAVCR2 ADAP2 AP1B1 MEF2A PTPN6 STX11 FPR3 FOLR2 GNS GRINA CLEC7A DUSP12 GNAQ GPR84 CD84 TNFSF13 MS4A6A LILRB4 MRC1 MGAT1 CLIC1 SDCBP THEMIS2 SIRPA RB1 BMP2K MANBA CTSB ETV3 C1orf54 ITGAX CCDC88A UNC93B1 CD163 LPCAT2 IGFLR1 CNPY3 RNF145 HCK NPL ABCA1 CEP170 LAT2 ARHGAP18 UPP1 PGLS ARRB2 CD4 OGFRL1 GLIPR1 KLF10 TLR2 RNASE6 MSR1 CALHM6 CD93 GNG10 SH3BGRL CLEC10A RGS22 FOSB FCGR2A LRRFIP1 SLC44A1 NFE2L2 ITPR2 LY96 BST2 SLC8A1 SLC31A2 PABPC4 CTNNB1 A2M NUP214 APOC1 LGMN RHOQ M6PR VMO1 FCHO2 RBM47 C3AR1 SCO2 IFNGR2 PIM3 RNASE11 CXCL16 ARPC4 EMILIN2 FCGBP INSIG1 STAB1 ATP6AP1 GADD45G C1QC ZFHX3 GNA13 CREBL2 CKLF YBX3 DOCK4 PRXL2C CYRIA TMBIM6 NCOA4 CFLAR ITGAM FMNL2 RAP2B TREM2 CYTH4 QKI CIITA GNB4 SH2B3 SELENOP FTL GNA15 ZFP36 NRP2 GPR34 CXCL3 ATP6V0D1 IFI30 ELOC NAGK F13A1 CYFIP1 DSE RNASET2 AP1S2 CTSL ARPC1B SPP1 TSPAN33 IGSF6 SAMHD1 COXFA4L3 PNP USF2 LIMS1 HSPA1B HBEGF C1QA SERPINB9 SNX21 SPRED1 SLC43A2 PLAU TGIF1 COMT FCGR1A HLA-DRA LAP3 ATP6V0A1 RCC2 CHSY1 SNX6 ARL8B PICALM TRAPPC5 GSTO1 SEC11A TNFAIP8 CMTM3 HMOX1 NANS LGALS9 CSF1R RALA LAIR1 VSIG4 AKR1B1 FLOT1 GLUD1 CSF2RA ETV6 FERMT3 ADA2 PLIN2 RAB31 ARL6IP1 PARVG PLSCR1 CD68 BID NLRP3 MFSD1 DYNC1H1 AKR1A1 VEGFB LIPA SLC16A10 WTAP CPM HLA-DOA TPP1 OTUD1 PLEK DBI IL13RA1 CREG1 SQSTM1 PPT1 CTSZ C1orf162 FRMD4A MS4A4A ATP13A3 ADAM17 RNF130 RNF13 TGFBI NEDD9 CD300A B3GNT5 KYNU PTPN1 TFRC RBPJ RGS11 ATP6V1B2 RAB20 MPEG1 FCGR2B ADGRE2 GAA SLCO2B1 PEA15 LPAR6 STX4 RASSF4 EPSTI1 EIF4E MAFB ALCAM CTSD SLC15A3 ATP6V1F RNF144B FNIP2 SMS MAP3K8 MGAT4A ARL5A OLR1 TBXAS1 NME2 YWHAH MAN2B1 LTC4S B4GALT1 KLF6 TET2 RHOG IFNGR1 TTYH3 EGR2 SERPINA11 ALOX5 PDGFB CD14 RAB5C SLC4A7 EPB41L3 RANBP2 ZFYVE16 KIF1B MPP1 CPVL

Column: 41597_2025_4561_MOESM2_ESM.xlsx-Table_S6-Unnamed_7
Genes (27): MZB1 CD38 XBP1 SELENOS PLPP5 FCRL5 CRELD2 TXNDC5 TP53INP1 H1-2 ZBP1 POU2AF1 DERL3 JSRP1 PIM2 SPCS1 TNFRSF17 SELENOM SDC1 TOR3A PTP4A3 SEC11C SPCS3 SPAG4 ANKRD28 FKBP11 SDF2L1

Column: 41597_2025_4561_MOESM2_ESM.xlsx-Table_S6-Unnamed_8
Genes (347): GBP4 HSD17B11 TIMM10 ACTN4 RO60 PECAM1 TSPAN13 ESF1 RTF2 PKP4 PEF1 ENPP2 DNAJB4 ZNF385D FAM107A RAPGEF3 CDC42EP3 RALGAPA2 SHC1 ECE1 MAP3K13 CD40 RAMP3 MYCT1 LAMA5 CDKN1A BAG3 HIKESHI KLF7 FRY CLU LCN6 PALMD TM4SF18 NOP16 COX17 PPM1F MPZL2 SRP9 ACKR1 POSTN SNRPD1 AKAP1 DOCK9 CASKIN2 MARCKSL1 ABI3 PYURF SELENON SCOC ITGA5 PSMA7 CLDN5 PTPRM DPM1 RHOJ FLNB SOX7 STX12 GJC2 SPTLC2 TEK PTPN13 ENY2 WARS1 NES TRAPPC11 NFIB RGL2 RIN2 EGFL7 BRK1 SERBP1 OLFM1 RALB TMEM273 TSPAN12 FILIP1 FNTA MAGI1 TINAGL1 RBPMS NHERF2 KANK3 CTNND1 ARHGEF15 NAA20 RHEB FLT1 BRIX1 TSPAN6 FEZ2 GFOD1 RCAN1 LAPTM4B TCN2 PIK3C2A STING1 INHBB FDPS TMED9 CSF3 SASH1 INPP1 ACTN1 MOB2 C2CD4B ANKRD29 CD36 ROBO4 CARD19 HSD17B12 GIMAP1 NDUFA8 CPNE8 FAM167B OCIAD1 ELK3 HAPLN3 ERG SPHK1 VWA1 NUDT14 CALCRL FLYWCH2 TMCO1 COL15A1 CASP4 SNU13 HDAC2 ZFYVE21 ICAM2 JAM2 GARRE1 RASA4 EI24 TSPAN7 LIMS2 CYSLTR1 PTTG1IP TMX1 SEC14L1 DDX21 ADCY4 PAXX FAM43A AKR1C3 EIF3E ENTPD1 CCL14 DYNLRB1 MECOM SLC39A1 SOCS2 VGLL4 TNS2 CYTL1 TFPI LUZP1 ADRM1 MMRN2 SOX17 PRMT1 TNFSF10 EPHB4 APOLD1 CCDC85B ATN1 RNASE12 FAM110D CLIC2 PPP3CA IPO11 HHEX BMPR2 IL33 VWF CPLX1 PRPSAP1 BCAR1 SNRPF MYH9 CDH13 TIE1 PLLP LDB2 RPS6 NAA10 CPXM2 MTIF3 EMCN MEOX1 TESC PREX2 THSD7A LIFR CLEC14A BCAP31 RAI14 FBL EXOC6 LPCAT4 PFDN4 RDX AGPAT2 IFI44L PFDN2 CHMP5 PARVB LSM2 FXYD5 UGCG MCTP1 OAZ2 SHE ESAM MEOX2 TMEM70 STOM CMIP CDC37 RAMP2 EFNB2 SOX18 BUD23 TNFAIP1 CCT4 HYAL2 RGS16 SYPL1 ADAMTS9 EPAS1 BZW2 PPFIBP1 MYOF HNRNPF PRXL2A CARD8 PLVAP CYYR1 POLE4 S1PR1 EVA1C LRRC32 MRPL17 DUSP23 NUAK1 EHD4 BNIP2 PODXL MTUS1 CCT6A WASF2 CEP68 KTN1 BCAP29 ENTPD6 PTPN12 MT-ND2 IL6 RALGDS MRTFB EIF2S2 NCOA7 MAST4 EIF3J MALL ILF2 ACVRL1 F8 AQP11 NOSTRIN SNTB2 TM9SF2 SEMA6A ADGRL4 VAMP3 ADM5 SNRPB2 NRN1 PLXND1 CNRIP1 SELP ITPRID2 DIPK2B FABP4 CDH5 PXN PSMB8 AIF1L DOC2B MRPL36 NEURL1B CAPZA2 ATP5MGL TLNRD1 MCAM ACTG1 STARD3NL LDLR GIMAP6 SYNPO MAPK3 RASIP1 CAMTA1 ORMDL2 HACD3 MAP3K11 RPS28 CD320 SLCO2A1 PHACTR2 YES1 PTPRB APLNR PLK2 FAM241A ADGRF5 NSRP1 IFI16 KLRD1 SDCBP2 ITGA6 CSRP2 IL3RA PIK3R3 CDK17 SNX32 TMEM255B SELE LRRC8C WDR11 MGLL TMEM179B FLI1 TMEM88 UACA THBD CCDC178 PKIG TMTC1 SH3BGRL2 ABLIM1 PLEKHG1 EIF3I ADAMTS5 SUN1
